Paper: PMC12311131
Gene lists read by software from the paper's tables and supplementary files (Rummagene). Names were converted to human gene symbols, whatever the organism studied; row order is not kept.

Column: 41523_2025_803_MOESM2_ESM.xlsx-Supplementary_Data_5-gene_name
Genes (857): AAMP AARS1 ABCF2 ABCG1 ABHD17C ACAA2 ACADVL ACSL3 ACTB ACTG1 ACTN1 ACTN4 ACTR2 ACTR3 ADCY3 ADD1 ADGRG1 ADGRV1 ADI1 AFF4 AGO2 AK7 AKAP1 AKT1 ALDH3A2 ALG3 AMD1 ANAPC5 ANKRD11 ANLN ANP32A ANP32B ANP32E ANXA3 ANXA6 ANXA9 AOPEP AP1G2 AP2S1 APEX2 APP ARFIP1 ARGLU1 ARHGAP5 ARPC4 ARPP19 ARSD ASCC3 ASCL2 ASS1 ATG3 ATOSA ATP1A1 ATP1B1 ATP1B3 ATP2A2 ATP2B1 ATP2C2 ATP5ME ATP5MJ ATP6V1G1 ATXN2L ATXN3 AURKAIP1 AVL9 AZIN1 B4GALT1 BACE1 BAG2 BCAS1 BCCIP BCL7C BCLAF1 BCR BCS1L BHLHE41 BID BLOC1S2 BMP7 BOD1L1 BOP1 BPNT2 BRD2 BRD3 BRIX1 BST2 BYSL BZW2 C11orf24 C1QBP C1orf56 C6orf141 C6orf62 C8orf82 C9orf152 CA2 CACYBP CAD CAND1 CAP2 CBR1 CCDC167 CCDC170 CCDC6 CCNB2 CCNE1 CCNI CCNYL1 CCT2 CD151 CD44 CDC123 CDC20 CDC25B CDC37 CDC42BPB CDC50A CDC50B CDH1 CDK1 CDK2AP1 CDS1 CENPB CENPO CENPU CENPW CERK CERS6 CFL1 CHCHD6 CHMP3 CHMP5 CIAO1 CIAO2A CIRBP CISD1 CKAP2 CKAP5 CKB CKS1B CLCN3 CLINT1 CLMB CMC2 CNN2 COA1 COA4 COLGALT1 COMT COMTD1 COX17 COX5A COX7A2 COX7B COX8A CPNE3 CPT1A CREB3L4 CRELD2 CRTAP CSDE1 CSE1L CSNK2B CTBP1 CTCF CTDSP2 CTNNA1 CTNNB1 CTNNBIP1 CTNND2 CTSC CUX1 CXXC5 CYBA CYC1 CYRIB CYTH2 DALRD3 DBI DBP DCAF13 DCK DCUN1D5 DCXR DDB1 DDIT4 DDT DDX21 DDX23 DDX24 DDX46 DDX54 DECR1 DENR DERL1 DESI1 DESI2 DHCR7 DHPS DHRS2 DHTKD1 DIAPH1 DKK1 DNAJC10 DPM3 DPP7 DRAM1 DSG2 DUS1L DUSP1 DUSP16 DUSP4 DUSP5 DYNC2I2 DYNLL1 DYNLRB1 DYNLT1 EBP ECE2 EEA1 EEF2 EFNA3 EHD4 EIF1 EIF2A EIF2AK1 EIF3L EIF4EBP2 EIF5A ELAPOR1 ELF1 ELF2 ELOC EMB EMP2 ENAH ENO2 ENY2 EPAS1 EPB41L5 EPCAM EPHB4 EPOP EPS8L1 ERBB2 ERBB3 ERLEC1 ETV6 FADS1 FAM174A FAM234B FARSA FBXO27 FBXW7 FDFT1 FECH FGFR1 FGFR4 FIBCD1 FKBP3 FLNA FLNB FLOT1 FOS FOXN3 FOXP1 FRAT2 FTL FUNDC1 FUS G2E3 G3BP1 G6PD GADD45B GAK GALM GALNT12 GALNT6 GASK1B GBE1 GCNT1 GDF15 GEMIN5 GFRA1 GGH GGPS1 GIPC1 GLO1 GLUD1 GM2A GNB1 GNB2 GNL1 GOLM1 GOT1 GPAA1 GPR157 GPX2 GPX4 GREB1 GRHPR GRINA GSE1 GSN GSS GTF3C2 GYG1 GYS1 H1-0 H1-10 H2AC6 H2AZ2 H4C3 HADH HARS1 HDAC2 HDGF HDGFL3 HEATR5A HES4 HES6 HID1 HIGD1A HINT3 HMG20B HMGCR HMGCS1 HNRNPD HNRNPH1 HNRNPH3 HNRNPUL1 HNRNPUL2 HOXC10 HPS1 HSBP1L1 HSD17B10 HTATSF1 ID2 IDH3A IFI27 IFITM2 IFITM3 IGF1R IMP4 INPP4B INPPL1 IPO4 IQGAP1 IRX2 IRX3 IRX5 ISG15 ITGB1BP1 ITPR3 ITPRID2 JADE1 JMJD4 JPT1 JUN JUNB JUP KBTBD2 KCTD3 KDELR1 KIF13B KLC1 KLF10 KLHDC3 KLHL13 KMT2E KMT5B KPNA2 KPNA3 KRT23 KRT8 LAMA5 LAMTOR1 LAPTM4A LCP1 LGALS1 LGALS3 LGR4 LMAN1 LMNA LPCAT1 LPP LRIG1 LRPAP1 LRRFIP1 LYPD3 LYPLA1 MAB21L4 MANBA MANF MANSC1 MAP3K1 MAP7 MAPKAP1 MAPKAPK3 MAT2A MBD2 MCFD2 MCM2 MDH1 MDH2 MDM2 ME1 MED13 MED4 METTL5 MFF MGAT4A MGLL MIA2 MIA3 MICOS10 MICU2 MIDN MIEN1 MIMS2 MLEC MLLT6 MLPH MOB1A MOV10 MPV17 MRFAP1 MRFAP1L1 MRGBP MRPL14 MRPL15 MRPL17 MRPL27 MRPL51 MRPL54 MRPS12 MRPS16 MRPS21 MRPS25 MRPS30 MRPS35 MRPS7 MRPS9 MSI2 MSRB1 MTCL2 MVD MXD3 MXD4 MYB MYC MYCBP MYL6B MYO19 MYO1B MZT1 N4BP2L2 NAA10 NAA25 NANS NARS1 NAXD NBL1 NBN NBR1 NCLN NCOA3 NCOA4 NDC1 NDE1 NDUFA3 NDUFA8 NDUFAF2 NDUFAF6 NDUFB1 NDUFB2 NDUFB9 NDUFC1 NDUFS5 NDUFV3 NEBL NECTIN2 NEK2 NELFB NFS1 NIBAN2 NICOL1 NIPSNAP2 NMB NMD3 NOL11 NOP10 NOP56 NOP58 NPDC1 NPEPPS NPIPA1 NPLOC4 NPY1R NQO1 NR2F6 NRAS NRM NSD2 NSD3 NUDCD2 NUDT8 NUMA1 NUP210 OAS3 OBSL1 OCIAD1 OCIAD2 OGA OLFM1 OPN3 OS9 OST4 OXCT1 PABPC1 PABPC3 PABPC4 PALLD PAPOLA PAWR PCBP2 PCLAF PCYOX1 PDHA1 PDIA6 PDRG1 PDS5A PEBP1 PEPD PERP PFDN5 PFKM PGAP3 PGM2 PGP PGRMC2 PHB1 PHF19 PHGDH PHKG2 PHLDA3 PIGO PIK3R3 PISD PLAAT3 PLBD1 PLEKHH3 PLK1 PLXNB2 PMEPA1 PMVK PNISR PNRC1 POGZ POLR2E POLR2J POLR3H POLR3K PPA1 PPIF PPL PPM1A PPM1G PPP1CA PPP1CC PPP1R14B PPP2R1A PPP2R2C PPP4C PPTC7 PRDX1 PRDX4 PRDX6 PREB PREPL PRKAR2A PRLR PROSER1 PRPS1 PRSS8 PSMA1 PSMA3 PSMC3 PSMC5 PSMD12 PSMD2 PSMD3 PSPH PTDSS1 PTGES2 PTPN11 PTPN12 PTPRK PTRH2 PTTG1IP PUF60 PURA PXN PYCARD PYCR3 R3HDM2 RAB13 RAB18 RAB1B RAB27B RAB32 RAB3IP RAB5B RAB7A RAB9A RABAC1 RAD1 RAD23A RAE1 RALY RAN RAP1GAP RAP2A RAPH1 RB1 RBMS1 RDH11 RFC3 RFC5 RGL3 RGP1 RGS10 RHOBTB3 RHOF RIDA RIPOR1 RIPOR3 RMI2 RMND5A RNF145 RNPEP ROGDI RRP15 RTN3 RUSC1 RUSF1 SAP18 SASH1 SBK1 SCAMP1 SCARB1 SCARB2 SCCPDH SCIN SDC4 SDF2L1 SDHA SDHB SEC13 SEC24A SEC24B SEH1L SELENOI SELENOS SEMA3C SERBP1 SERF2 SERINC2 SERTAD4 SETD7 SF3B2 SF3B6 SFXN4 SH3BGRL SH3YL1 SHANK2 SHISA5 SHMT2 SIAH2 SIGMAR1 SLAIN2 SLC1A4 SLC25A10 SLC25A24 SLC25A32 SLC27A5 SLC2A10 SLC2A4RG SLC30A9 SLC35A4 SLC37A1 SLC39A4 SLC52A2 SLC66A3 SLC75A1 SLC7A2 SMAGP SMDT1 SMIM19 SMS SNRPB SNRPD1 SNU13 SOD1 SOWAHC SPATA20 SPDEF SPHK1 SPRED2 SPRING1 SPTBN1 SQLE SRI SRRM2 SRSF1 SRSF2 SRSF5 SRSF9 SSR1 SSRP1 ST3GAL1 STARD7 STIP1 STMN1 STMN3 STX16 STX6 SUB1 SUCLA2 SULF2 SUMF2 SYAP1 SYNE4 SYTL2 TAB2 TANC2 TBL1X TCEA3 TCERG1 TEX261 TFRC TGFB3 THAP11 THEM6 TIMM17A TIMM44 TIMP1 TIMP2 TLE2 TLE5 TM4SF1 TMED2 TMED5 TMEM109 TMEM123 TMEM129 TMEM134 TMEM14A TMEM160 TMEM192 TMEM205 TMEM268 TMEM62 TMEM64 TMEM87A TMEM8B TMEM9 TMEM97 TMX2 TNRC18 TOM1L1 TOMM34 TOP1 TOX3 TP53INP1 TPD52L1 TPM1 TPRG1L TPT1 TPX2 TRIB3 TRIL TRIM25 TRIM8 TRIP13 TROAP TRPS1 TRPT1 TSC22D1 TSC22D3 TSFM TSLIG3A TSPAN13 TSPO TSPYL1 TST TTC39B TTYH3 TUBA4A TUBB TUBB6 TUBD1 TXNL4A UBALD2 UBE2E2 UBE2E3 UBE2G2 UBE2I UBE2M UBL3 UBXN1 UBXN4 UCK2 UCP2 UMPS UNKL UQCRC1 URI1 USF2 USP14 USP7 VAPA VCP VDAC1 VDAC3 VDR VEZF1 VPS13C VPS29 VPS35L WDR1 WNK1 WWP1 YBX3 YIPF1 YIPF4 YPEL3 YTHDF3 YWHAE YWHAG YWHAQ YWHAZ YY1 ZC3H13 ZC3H14 ZCCHC24 ZFAND6 ZFHX3 ZFP36 ZFYVE19 ZHX1 ZMIZ1 ZMYND8 ZNF24 ZNF706 ZNHIT1 ZWINT
